Paper: PMC4512289
Source: Rummagene, which extracts columns of genes from supplementary tables. Genes are given as human symbols even where the study used another organism, and not in the table's order.

Column: v1.xml-Table_1-Protein
Genes (6): DNMT3B, ZFP57, DNMT3A, MBD5, ZBTB24, DNMT1
